Paper: PMC10170286
Gene lists read by software from the paper's tables and supplementary files (Rummagene). Names were converted to human gene symbols, whatever the organism studied; row order is not kept.

Column: atm-11-08-302.nxml--Molecular_changes_in_astrocytes
Caption: changes in the expression of reactive astrocytes have been reported and are summarized in **Table 2**  Molecular changes in astrocytes after SAHGFAPET-1AQP4MMP-9S100BGLT-1HDAC2TLR3, TLR4HO-1
Genes (7): HDAC2, HMOX1, AQP4, S100B, MMP9, GFAP, SLC1A2
